Paper: PMC8452092 (part 2 of 3)
Gene lists read by software from the paper's tables and supplementary files (Rummagene). Names were converted to human gene symbols, whatever the organism studied; row order is not kept.

Column: media-3.xlsx-Table_S2C-Table_S2C_Synthetic_lethal_pairs_for_in_vivo_bulk_swab_data
Genes (83): A2ML1, ADAMDEC1, BCL2L14, BMX, CA4, CASS4, CBX5, CCR5, CD93, CEACAM7, CELSR3, CPE, CRISP3, CRNN, CSF3, CXCL13, CYP2A6, CYP7B1, DACH1, DDIT4L, DMBT1, DNAI4, DSC2, ECHDC3, EEF1A1, EIF4G2, FFAR2, FOLR1, FRMD3, GZMB, HEPHL1, HERC6, HSH2D, HSPB9, IFI27, IFI44L, IFIH1, IFIT1, IFIT3, IFIT5, IL1R2, KLK12, KLK13, KLK6, KRT39, LAG3, LILRB1, LILRB4, LPP, MAL, NDRG4, NTNG2, PAPSS2, PARP14, PARP9, PCDHB1, PCDHB16, PDE1A, PDE4B, PKHD1L1, PRF1, RASGRP3, RHCG, RIGI, RPL13A, RSAD2, RTP4, S100A12, S100A7, SCGB1A1, SCN4B, SERBP1, SH3BGRL, SLC16A7, SLC5A1, SPINK7, STAT1, TFEC, TMPRSS11B, TMPRSS11F, TNFSF10, TSPAN8, XAF1

Column: media-3.xlsx-Table_S2C-Unnamed_1
Genes (1305): AARSD1, ABCA12, ABCC10, ABCG8, ABHD10, ACER1, ACHE, ACOT7, ACOT8, ACP2, ACP6, ACRV1, ADA, ADAM15, ADAM21, ADAM7, ADAMTS12, ADAMTS14, ADAMTS4, ADAMTSL5, ADAP1, ADCY3, ADISSP, ADORA1, ADPRHL1, ADRM1, ADTRP, AEBP1, AGBL2, AGBL5, AGFG2, AGK, AGR3, AGRN, AGRP, AHSA1, AHSG, AIDA, AIG1, AIMP2, ALK, ALKBH3, ALOX5AP, ALPP, AMY1A, ANAPC4, ANGPTL6, ANKRD34A, ANKRD53, ANKS1A, ANKS6, ANLN, ANP32B, APCS, APEH, APOH, ARF1, ARHGAP11A, ARHGAP11B, ARHGAP39, ARHGEF1, ARMC10, ARTN, ASAP1, ASPHD1, ASTE1, ASTN2, ASXL1, ATAD3A, ATAD3B, ATOH7, ATP13A2, ATP5MF, ATP5MJ, ATP6V0E2, ATP6V1C2, ATPAF1, AUNIP, AUP1, AVEN, AXL, B3GNT4, B3GNT8, B4GALT2, B4GALT4, BABAM2, BAG3, BAIAP2L1, BAIAP2L2, BAK1, BANF2, BATF3, BAZ1B, BBLN, BCAS4, BCL2L1, BCL2L12, BCL7C, BDKRB1, BEGAIN, BFSP1, BICDL2, BID, BIRC7, BLM, BMP8B, BNIP2, BNIP3, BOLL, BPI, BRI3, BRMS1, BSG, BSND, BTG2, BUB1, BUB1B, BZW2, C11orf16, C11orf24, C12orf56, C1QB, C1QC, C1QL4, C1QTNF6, C1orf35, C1orf50, C1orf54, C2, C2orf76, C3orf22, C4A, C4BPA, C4BPB, C5orf22, C8A, C8orf76, C9orf78, CA14, CABP7, CACNB1, CALCB, CAPG, CAPN10, CARD19, CASP2, CASS4, CATSPER1, CATSPER4, CBARP, CBLC, CBX3, CCAR1, CCDC14, CCDC150, CCDC167, CCDC27, CCDC28B, CCDC34, CCDC59, CCL13, CCL26, CCNF, CCNL2, CD1B, CD1C, CD2BP2, CD5L, CD81, CD93, CDC16, CDC25A, CDC25B, CDC25C, CDC45, CDCA3, CDCA4, CDCA5, CDCA7, CDCA7L, CDCA8, CDH15, CDH3, CDK11A, CDK2, CDT1, CEBPB, CEL, CENPE, CENPK, CENPM, CENPN, CENPQ, CENPU, CENPW, CEP55, CEP70, CERS5, CFAP144, CFAP210, CFAP36, CFAP45, CFAP53, CFAP77, CFAP90, CFD, CFHR2, CFHR5, CFL1, CGB2, CGN, CHAC1, CHCHD2, CHCHD3, CHCT1, CHD7, CHLSN, CHPF2, CHRD, CHRNA1, CHRNA4, CHRNA5, CHRND, CHRNG, CHST12, CHST13, CHTF18, CHTOP, CIB3, CIMAP1A, CINP, CIP2A, CIT, CKAP2, CKAP2L, CLBA1, CLCN2, CLDN18, CLIC1, CLSPN, CMC1, CMSS1, CMTM3, CNPY3, CNPY4, COG4, COL11A2, COL1A2, COL27A1, COL3A1, COL5A2, COL5A3, COL6A3, COL6A5, COL9A3, COMMD10, COX4I2, CPNE1, CPXM1, CPZ, CRABP2, CRP, CRYBA2, CRYBG2, CSKMT, CSRP1, CST3, CST5, CST6, CT45A3, CT45A5, CTNNBIP1, CTNNBL1, CTRC, CTSZ, CTTN, CTU2, CUL7, CXXC1, CYB561, CYBA, DACT1, DAGLB, DALRD3, DAPL1, DAXX, DBNL, DCAF4, DCST1, DCTN2, DDR1, DDRGK1, DDX27, DECR1, DEK, DENND2A, DENND3, DEPDC1, DEPP1, DFFB, DGKI, DGKQ, DGUOK, DHX34, DIABLO, DIPK1A, DLC1, DLGAP4, DLGAP5, DLX1, DLX2, DLX4, DLX6, DMAC2, DMAC2L, DMBX1, DMRTA2, DMRTB1, DMWD, DNAAF11, DNAAF5, DNAJC10, DNAJC2, DNMT3B, DNPH1, DNTTIP1, DOC2A, DONSON, DOT1L, DPF1, DPH2, DPM3, DRD3, DROSHA, DTL, DTX2, DTX3L, DUSP14, DUSP15, DVL1, DVL3, E2F2, E2F4, E2F7, ECE2, EDC4, EFCAB11, EFHD2, EFNA1, EFNA2, EGLN2, EHMT2, EIF2AK1, EIF3B, EIF4EBP1, EIF4G1, EIPR1, ELOVL1, EMC10, EME1, ENTPD1, ENTR1, ENTREP3, EPHA8, EPOR, EPPIN, EPRS1, EPS8L1, EREG, ERF, ERGIC1, ESPL1, ESYT1, EVPL, EWSR1, EXD1, EXOSC10, EXOSC5, FABP12, FAM110A, FAM120B, FAM131A, FAM161A, FAM162A, FAM25A, FAM3B, FAM53A, FANCD2, FANCE, FANCF, FANCI, FAP, FBXL19, FBXO24, FBXO32, FBXO41, FBXO43, FCGR1A, FCGR2B, FCGR3A, FCRLA, FEZF1, FGD2, FGF8, FGFR3, FIBCD1, FKBPL, FLAD1, FNDC11, FNDC4, FOSL1, FOXK1, FOXL2, FOXM1, FOXP4, FOXS1, FRMD4A, FSHR, FSIP1, FUCA2, FZD6, GAL, GAL3ST1, GALK1, GARIN6, GBX2, GCM1, GDF2, GGCX, GGH, GGT7, GHRHR, GINS1, GJA10, GJA4, GJA8, GJB2, GJC2, GLI3, GLMN, GLMP, GMEB2, GMNN, GNAS, GNB1L, GNL1, GNL3, GNS, GOLGA6L1, GOLGA6L6, GOLGA7B, GOLGB1, GPATCH4, GPR137, GPR139, GPR141, GPR152, GPR161, GPR20, GPR3, GPR37, GPR39, GPRC5D, GPRIN1, GPS2, GPSM3, GPX6, GRAMD1C, GRB14, GRINA, GRP, GSAP, GTF2E1, GTF2IRD1, GTF3C5, GTSE1, GUCA2A, GUK1, GUSB, H1-1, H1-10, H1-3, H1-4, H2AZ2, H4C7, HASPIN, HAT1, HAUS8, HBQ1, HCK, HELZ, HES4, HIGD2B, HIP1, HIRIP3, HJURP, HLTF, HLX, HM13, HMGA1, HMGA2, HMGB3, HMGXB3, HMMR, HMOX2, HMX2, HNRNPAB, HNRNPC, HNRNPH1, HNRNPR, HOXA11, HOXB13, HOXB7, HOXC5, HPDL, HPR, HRH1, HRH3, HSD17B7, HSD3B1, HSD3B7, HSF1, HSPB1, HSPBAP1, HTATIP2, HTR1D, HUS1B, HYAL3, HYDIN, HYKK, ICE1, IFNA4, IFT20, IFT25, IGDCC3, IGF2BP3, IGFBP1, IGSF9, IL11, IL1RN, IL20RB, IL24, IL37, IL38, ILDR1, ILDR2, ILF2, IMMT, INHBB, INPPL1, INTS1, INTS13, INTS8, IQCB1, IQGAP3, IRAK1, ITCH, ITGAL, ITGAM, ITGB1BP1, ITPKA, KAT6B, KCNH3, KCNJ14, KCNK15, KCNK6, KCNN4, KCTD13, KCTD5, KHDRBS1, KIAA0586, KIF15, KIF18A, KIF20A, KIF22, KIF23, KIF3C, KIF4B, KIFC3, KISS1R, KLHDC9, KLHL35, KLK15, KLRF1, KNTC1, KPTN, KREMEN2, KRT34, KRT75, KRTCAP2, LAMB1, LAMTOR2, LCA5L, LCN1, LCN15, LDLRAP1, LEFTY1, LEMD2, LFNG, LGALS4, LGALS7B, LGALS8, LGR6, LGTN, LHB, LHFPL3, LIMA1, LIMD2, LIMK1, LIN9, LIPH, LLPH, LMNA, LMNB1, LMNB2, LMOD1, LOXL3, LPCAT1, LPCAT4, LRCH3, LRCH4, LRFN1, LRFN4, LRIT2, LRRC24, LRRC42, LRRC74A, LRWD1, LSM11, LTBP1, LTBP2, LTO1, LXN, LY6E, LY6G6F, MAD1L1, MADD, MAGEB10, MAJIN, MALL, MAN1B1, MANBAL, MAP3K10, MAP7, MAPK8IP1, MARF1, MARK4, MARVELD2, MAST2, MATN2, MATN3, MATN4, MAZ, MBOAT7, MCM10, MDFI, MED19, MED25, MED8, MEIOB, MELK, MELTF, MEN1, MESP2, MEX3C, MEX3D, MFSD2B, MGAT4B, MGMT, MGST3, MIB2, MICAL2, MINDY4, MIX23, MKI67, MLXIPL, MMP11, MMP13, MMP23B, MMP8, MORC1, MORC2, MOS, MPDU1, MPP3, MRC2, MRGBP, MRGPRX2, MROH2B, MRPL14, MRPL15, MRPL18, MRPL24, MRPL28, MRPL37, MRPL47, MRPS10, MRPS18A, MRPS22, MRPS26, MRPS5, MRS2, MS4A6E, MSANTD2, MSTO1, MSX1, MTA2, MTARC1, MTBP, MTCH1, MTERF3, MTFR1, MTG2, MTX3, MXD3, MYBL2, MYBPH, MYC, MYL7, MYLK2, MYO19, MYOG, NAA40, NAB2, NABP2, NADK, NAGA, NAGPA, NANP, NBEAL2, NCAPG, NCAPG2, NCAPH, NCDN, NCOA2, NCOA6, NCR2, NDC80, NDUFB4, NECAB3, NECAP2, NEIL3, NELFE, NFKBIE, NFKBIL1, NFYC, NGB, NGRN, NHLH1, NHLRC1, NICOL1, NID1, NIFK, NKAIN4, NMB, NOL11, NOL7, NOPCHAP1, NOS1AP, NPBWR2, NPHS1, NPHS2, NPM3, NPR2, NPTX2, NPW, NR0B2, NR1H2, NR1I3, NR5A1, NRBP2, NRM, NRSN2, NSD3, NSMCE4A, NSUN2, NT5C3A, NTAN1, NUCLEOLIN, NUDT16, NUP107, NUP155, NUP205, NUP210, NUP37, NUSAP1, NXT1, OC90, OCLN, OIP5, OLFML2B, OPA1, OPRL1, OR10A5, OR10J1, OR11H12, OR14A16, OR1B1, OR4D9, OR4K2, OR51D1, OR51F1, OR51G1, OR51I1, OR51Q1, OR52B6, OR52I2, OR52N2, OR52N5, OR5C1, OR5P2, OR6N2, ORM2, OTOR, OTOS, OTP, OVCH1, OXER1, OXT, P2RX3, P3H2, P3H3, PAFAH1B3, PAIP2, PAK1IP1, PANX1, PARP12, PARVB, PAX4, PAX8, PCBP1, PCDHA2, PCDHA9, PCDHGC4, PCLAF, PCNX3, PCYOX1L, PDCD11, PDCL2, PDE4DIP, PDGFA, PDIA2, PDRG1, PDX1, PEDS1, PEX11B, PF4, PFN2, PGAP6, PGLYRP3, PGS1, PHACTR3, PHETA2, PHF19, PHLDA2, PIGF, PIGU, PIGV, PIGZ, PIH1D1, PINX1, PITX3, PKD2L2, PKDCC, PKMYT1, PLA2G12B, PLA2G2C, PLA2G2F, PLA2G4F, PLCH1, PLEC, PLEKHF1, PLEKHO1, PLK4, PLOD3, PLSCR1, PLXNA3, PLXNB1, PNPLA5, POGK, POLA2, POLD4, POLQ, POLR2J3, POLR3GL, POMP, POP1, POR, POU2F1, PPDPF, PPFIA4, PPHLN1, PPM1J, PPP1R11, PPP1R12B, PPP1R13L, PPP1R14B, PRDM12, PRDM6, PREB, PRKCSH, PRKD2, PRKRA, PROP1, PRR19, PRR23A, PRRT3, PRSS22, PRSS36, PSCA, PSEN2, PSG6, PSMD8, PSMD9, PSMG1, PSMG2, PSMG3, PTBP1, PTCD1, PTDSS1, PTDSS2, PTGER1, PTK6, PTOV1, PTPDC1, PTPN6, PTPRN2, PTTG1, PUS7, PUSL1, PYGO2, QSOX1, QSOX2, RAB5B, RAB5IF, RABGAP1L, RABIF, RACGAP1, RAD51AP1, RADIL, RALY, RANGAP1, RAPSN, RARRES2, RBBP8NL, RBM28, RBM45, RBMXL2, RCC1, RCOR2, RELA, RETNLB, RETREG1, RFXANK, RGS11, RGS16, RGS19, RHBDF1, RHBG, RING1, RINT1, RIOX2, RITA1, RMI2, RNASE12, RNASET2, RNF10, RNF135, RNLS, RNPEP, ROBO3, ROPN1L, RPN1, RPN2, RPP25, RPP40, RPTN, RRP36, RSPH1, RUBCN, RUSC1, RUVBL1, RXFP3, S100A10, S100A11, S100A13, S100A14, S100A4, S100A6, SAAL1, SACK1H, SAE1, SAFB, SALL4, SART1, SASS6, SAXO6, SBK1, SCAMP3, SCIN, SCMH1, SCN4A, SCRIB, SCRT1, SCYL3, SDC2, SDC4, SDF4, SEC16B, SELENOH, SELL, SERINC2, SERPINA5, SERPINB6, SEZ6L2, SFPQ, SGO1, SGO2, SH2B2, SH3BGRL3, SHARPIN, SHC1, SHC3, SHISA4, SHOX2, SIGMAR1, SIMC1, SINHCAF, SIRPB1, SIVA1, SIX2, SKA1, SKA3, SLAMF1, SLAMF7, SLAMF8, SLAMF9, SLC11A1, SLC17A7, SLC17A9, SLC1A5, SLC25A2, SLC25A40, SLC26A6, SLC27A3, SLC27A4, SLC29A2, SLC33A2, SLC35B2, SLC35D2, SLC38A9, SLC39A1, SLC39A12, SLC39A13, SLC45A2, SLC45A3, SLC4A2, SLC4A3, SLC52A2, SLC5A2, SLC5A6, SLC9A5, SLC9C2, SLCO1B1, SLCO4A1, SLIRP, SLITRK2, SMG5, SMN2, SMYD2, SNAI1, SNAP47, SNRPC, SNTN, SNX8, SORBS1, SOX11, SP8, SPATA2, SPATA2L, SPATA33, SPATC1L, SPATS2, SPC25, SPDL1, SPI1, SPINDOC, SPINK7, SPINT1, SPMAP1, SPNS1, SPOCD1, SPP2, SPRR1A, SPRR1B, SRC, SRGAP2, SRPRB, SRRT, SSB, SSBP1, SSC4D, SSR2, SSTR4, ST6GALNAC4, STAU1, STK11IP, STK3, STK31, STK32C, STRN4, STX19, STX1A, STX4, STYXL1, SULF2, SULT1A3, SULT2A1, SUN3, SUPT5H, SWAP70, SYMPK, SYNJ1, SYT5, TAAR5, TAAR8, TAC1, TAC3, TACC3, TAF1A, TAFA3, TAGLN2, TAOK2, TARS1, TAS2R8, TBCC, TBCD, TBCE, TBL2, TBR1, TBX2, TBXAS1, TCF19, TCOF1, TCTN2, TDP1, TDRD10, TEAD4, TEDC1, TEDC2, TESMIN, TET1, TEX55, TFAP2A, TFAP4, TFB1M, TFRC, THAP3, TIGD4, TIMCC, TIMELESS, TIPIN, TJAP1, TLNRD1, TLX1, TM4SF1, TM4SF19, TM4SF4, TMED3, TMEM106C, TMEM119, TMEM132A, TMEM14C, TMEM151A, TMEM212, TMEM214, TMEM216, TMEM234, TMEM243, TMEM44, TMEM51, TMEM54, TMEM63B, TMEM67, TMEM69, TMPO, TMPRSS5, TMPRSS6, TMSB10, TNC, TNK2, TNNT1, TNPO3, TOMM34, TOMM5, TONSL, TOP1, TOP6BL, TOPBP1, TPD52L2, TPRKB, TPX2, TRAF2, TRAIP, TREM1, TREM2, TRIB3, TRIM11, TRIM46, TRIM51, TRIM54, TRIM71, TRIP13, TRMT6, TROAP, TRPC4AP, TRPV5, TSC22D2, TTC4, TTC5, TTC9C, TTI1, TTK, TUB, TUBA1B, TUBA1C, TUFT1, TXNDC16, UBE3C, UBQLN4, UBXN1, UBXN2B, UHRF1, ULBP2, UMODL1, UNC93B1, UPP1, UQCC2, USP35, UTP11, VARS1, VKORC1, VNN1, VNN2, VPS72, VSIG8, VSTM2L, WDHD1, WDR53, WDR62, WDR77, WFDC9, WHR1, WNT10B, XPO6, XRCC3, XTBD1, YBX1, YEATS2, YIPF1, YRDC, YWHAZ, ZBTB12, ZBTB17, ZBTB45, ZBTB7B, ZC3H10, ZC3H12A, ZC3H15, ZC3HC1, ZCCHC10, ZDHHC23, ZDHHC8, ZFAND2A, ZFP41, ZFP64, ZIC2, ZNF114, ZNF133, ZNF296, ZNF341, ZNF346, ZNF365, ZNF391, ZNF444, ZNF48, ZNF500, ZNF512B, ZNF581, ZNF593, ZNF619, ZNF629, ZNF676, ZNF679, ZNF688, ZNF695, ZNF704, ZNF707, ZNF716, ZNF771, ZNF98, ZSWIM1, ZWILCH, ZXDC, ZYX

Column: media-3.xlsx-Table_S2D-Table_S2D_Synthetic_lethal_pairs_for_single_cell_in_vivo_basal_cells_data
Genes (92): ADI1, AHNAK, AKR1A1, APLP2, APOE, APP, AQP5, ATP1A1, BAG3, BSG, CA12, CCDC47, CD44, CD63, CD81, CDH1, CHL1, CLCA4, CLDN1, CLDN4, CTSD, DST, EGFR, EGR1, EMB, EMP2, ERBB2, FCER1G, FGFR3, GPNMB, GRN, HSP90B1, HSPA1A, HSPB1, IFI27, IQGAP1, ITGB1, ITM2B, KLF5, KRT8, LAMP1, LAPTM4A, LGALS3BP, LRATD1, LRPAP1, MAST4, MPZL2, MRPS18C, MTDH, MYH9, MYOF, NDUFB1, NDUFV2, NTS, OAZ1, P4HB, PCDH7, PCLO, PDIA3, PDIA6, PERP, PLP2, PPIB, PSCA, PTDSS1, PTMS, PTN, PTPRF, RPS10, RRBP1, RTN3, RTN4, SAA1, SCGB1A1, SCNN1A, SDC4, SHISA5, SLPI, SMS, SORD, SPTBN1, SSU72, STAT1, TMBIM6, TMEM213, TMEM59, TMPRSS4, TNC, TSHZ2, TUSC3, TXNIP, ZFP36L1

Column: media-3.xlsx-Table_S2D-Unnamed_1
Genes (1730): AADACL2, AADACL3, ABCB11, ABCB5, ABCC6, ABCG5, ABHD1, ABL2, ABTB1, ACAD9, ACADL, ACAN, ACKR3, ACOT7, ACR, ACSM2A, ACSS1, ACTBL2, ACTR5, ADAD1, ADAM2, ADAMTS12, ADAMTS14, ADCY5, ADCY6, ADCYAP1R1, ADD1, ADGRF3, ADGRG7, ADIPOQ, ADRA1D, AFP, AGAP3, AGK, AGMO, AGPAT4, AGTR1, AIMP2, AKAP5, AKAP8L, AKIRIN1, ALG3, ALMS1, ALOX5AP, ALPL, AMBN, AMN, AMOTL2, ANGPT2, ANGPTL1, ANGPTL7, ANKLE1, ANKRD17, ANKRD31, ANKRD45, ANKRD52, ANKRD53, ANKRD7, ANLN, AP3B2, AP4E1, APOA2, APOBEC1, APOBEC2, APOF, AQP1, AREG, ARFGAP1, ARFRP1, ARGFX, ARHGAP26, ARHGAP31, ARHGAP39, ARHGEF39, ARID3C, ARL6, ARMC2, ARNT, ASAP1, ASB15, ASB17, ASIC1, ASTN1, ASXL1, ASZ1, ATAD3A, ATAD3B, ATOH7, ATP13A2, ATP13A4, ATP13A5, ATP5MF, ATXN1, ATXN10, AUNIP, AUP1, AVP, AXDND1, AZGP1, B3GLCT, B4GALT7, BAALC, BACE2, BAG2, BAG6, BAIAP2, BAIAP2L1, BAK1, BARHL2, BCAN, BCAP29, BCHE, BCO2, BDH1, BDKRB1, BEGAIN, BEND3, BEST3, BHLHA15, BHLHE23, BICDL2, BIRC6, BLOC1S5, BMP5, BMP6, BMP7, BOC, BOLL, BPIFA3, BRD8, BRD9, BRF2, BRI3, BRINP3, BRMS1, BSG, BTN1A1, BTN2A1, BUB1, C14orf39, C19orf12, C1QB, C1QC, C1orf174, C1orf21, C1orf50, C2orf15, C3orf22, C3orf70, C5orf34, C7orf25, C7orf57, C8A, C8B, C8orf76, CABLES2, CABP4, CACNA2D4, CACYBP, CADM3, CALCA, CALHM4, CAMKK2, CAMKMT, CAMSAP1, CAPN11, CAPN2, CAPNS1, CAPS2, CAPSL, CAPZA1, CAPZA2, CARD6, CARMIL1, CASP5, CASQ2, CAVIN4, CBLN4, CBX3, CCBE1, CCDC117, CCDC126, CCDC137, CCDC138, CCDC150, CCDC18, CCDC181, CCDC25, CCDC3, CCDC34, CCDC80, CCDC9, CCK, CCND3, CCNL2, CCR3, CCZ1B, CD151, CD200R1, CD36, CD93, CDC20, CDC25B, CDC25C, CDC42, CDC42SE1, CDC5L, CDC7, CDCA2, CDCA7L, CDCA8, CDCP2, CDH12, CDH24, CDH4, CDIN1, CDK15, CDKN3, CEBPB, CELA2A, CENPF, CENPH, CENPK, CENPL, CENPM, CENPO, CENPP, CENPQ, CENPU, CEP135, CEP152, CEP192, CEP295, CEP41, CEP55, CEP57L1, CEP85, CERK, CERS2, CFAP45, CFAP91, CFAP92, CFD, CFTR, CGREF1, CHAC2, CHCHD2, CHCHD3, CHD7, CHN2, CHRD, CHRM2, CHRNA10, CHST10, CHST11, CHST12, CHST13, CHTOP, CIMIP2C, CKAP2L, CLCN2, CLDN18, CLDN4, CLEC16A, CLIC1, CLIP3, CLPB, CLRN1, CLSTN2, CLXN, CMAS, CMPK1, CMSS1, CNBD1, CNBP, CNGB3, CNN3, CNP, CNPY1, CNPY3, CNPY4, COBL, COCH, COG8, COL11A1, COL11A2, COL14A1, COL1A2, COL21A1, COL4A1, COL5A2, COL6A2, COL9A3, COLGALT2, COMMD1, COMMD7, COQ10B, COX17, COX4I2, COX6C, COX7A2L, CPA3, CPE, CPNE1, CPVL, CRACD, CRB2, CREB3L2, CREB5, CRIP3, CRISP2, CRK, CRYBB1, CSPG4, CSRP1, CST1, CST2, CST3, CST8, CST9L, CTCFL, CTHRC1, CUX1, CYBA, CYP11B2, CYP1A2, CYP27B1, CYP2W1, CYP3A4, CYP3A5, CYP3A7, CYP7A1, CYP7B1, CYTH2, DAGLB, DAP3, DARS2, DBF4, DBNL, DBX1, DCAF4L2, DCLK1, DCLRE1B, DCST1, DCT, DCUN1D3, DDAH2, DDIT3, DEF6, DEK, DELE1, DENND1B, DENND3, DEPDC1B, DEPP1, DFFB, DGKG, DGUOK, DIAPH3, DIPK1A, DIPK2A, DISC1, DLG1, DLGAP3, DLK1, DLK2, DLX5, DMBX1, DMRT1, DMRTA2, DNAAF2, DNAH6, DNAI3, DNAJC5G, DNMT3B, DNPH1, DNTT, DNTTIP1, DOCK1, DOCK4, DPH2, DPM2, DPPA4, DPY30, DPYSL3, DRC5, DSCC1, DSE, DSP, DST, DTL, DTNB, DUSP22, DVL1, DYNC1I2, DYNLRB1, DYNLT5, DZIP1L, E2F2, E2F3, E2F8, EBF2, ECE2, ECI2, EDC3, EEIG2, EFCAB14, EFNB2, EGFLAM, EGLN2, EHMT2, EIF2AK1, EIF2AK2, EIF2B4, EIF2B5, EIF2S2, EIF3B, EIF3H, EIF4EBP1, EIF4G3, EIPR1, ELAPOR2, ELMO2, ELOVL1, ELOVL5, ELOVL7, EML1, ENGASE, ENPP2, ENSA, ENTREP2, EOGT, EPHA8, EPO, EPPIN, EPS8L1, EPS8L2, ERBB2, ERBIN, ERCC5, EREG, ERG, ERI1, ERP29, ERRFI1, ESCO2, ESPL1, ESYT3, ETV3L, EVA1B, EVX1, EWSR1, EXOC3, EZH2, F13A1, F13B, FADS1, FADS3, FADS6, FAIM, FAM110A, FAM135B, FAM161A, FAM162A, FAM186B, FAM234A, FAM43B, FAM78B, FAM89A, FANCC, FANCE, FANCG, FANCL, FASN, FASTKD2, FASTKD4, FBRS, FBXL13, FBXL19, FBXL6, FBXL7, FBXO24, FBXO41, FBXO42, FBXO43, FBXW12, FCER1G, FCGR1A, FEM1C, FER1L6, FERD3L, FGB, FGD2, FGD4, FGD6, FGF10, FGF14, FGF23, FGG, FHOD1, FIGLA, FIRRM, FKBP5, FLAD1, FLNC, FLOT1, FMNL3, FMOD, FNDC1, FNDC7, FNTA, FOXA2, FOXB2, FOXD3, FOXD4L5, FOXG1, FOXH1, FOXI1, FOXJ3, FOXK1, FOXK2, FOXL2, FOXP4, FOXR1, FSTL1, FSTL3, FTMT, FXR2, FXYD5, FZD1, FZD2, GAL, GALNT14, GALNT17, GARIN3, GATA2, GATA6, GBP1, GCFC2, GCG, GCK, GCM2, GDAP1L1, GDF2, GDF6, GEMIN6, GEN1, GET4, GFRA2, GFRAL, GGCT, GHR, GHRHR, GHSR, GIGYF1, GINS1, GJA1, GJA3, GJB7, GK5, GLI3, GLIPR1L1, GLMN, GLP1R, GLP2R, GLRX2, GMEB2, GMNN, GMPR, GNAS, GNB1L, GNGT1, GNPAT, GORASP2, GP5, GPATCH4, GPBP1, GPBP1L1, GPC2, GPN2, GPNMB, GPR137, GPR143, GPR146, GPR148, GPR156, GPR161, GPR180, GPR183, GPR63, GPRC6A, GRAMD1C, GRB10, GREM2, GRHL2, GRID2IP, GRIK1, GRINA, GSN, GSTA3, GSTA4, GSTK1, GTF2A1, GTF2H2, GTF2I, GTF2IRD1, GTPBP10, GTPBP2, GTPBP8, GUCA1B, GUCA1C, GUSB, GYS1, GZF1, GZMB, H1-3, H1-4, HAAO, HAO1, HAS2, HAT1, HAUS3, HAUS6, HBG2, HBQ1, HCN1, HCN4, HDGF, HEPHL1, HERPUD2, HES1, HFE, HGSNAT, HHIPL1, HHLA1, HIGD2B, HIP1, HIVEP3, HLX, HM13, HMCES, HMGB4, HMGCR, HMGN4, HMMR, HMX3, HOXA1, HOXA3, HOXA6, HOXA9, HOXB13, HOXC11, HOXC12, HOXC5, HOXD12, HOXD13, HPF1, HRH1, HRH3, HS1BP3, HSD17B7, HSF1, HSPB1, HSPB7, HSPBAP1, HTATIP2, HTR3E, HUNK, HUS1, HYAL4, IAH1, IARS2, ICA1L, IFITM2, IFNA21, IFNA6, IFNW1, IFRD1, IFT122, IGDCC3, IGF2BP3, IGFBP1, IGFBP6, IGSF11, IGSF9, IKBKB, IL12RB2, IL17D, IL20RB, IL22RA2, IL36A, IL36RN, IL7, ILDR1, ILF2, ILRUN, IMMP2L, IMMT, INF2, INPP5B, INPPL1, INTS6, INTS7, INTS8, INVS, IP6K3, IQCE, IQCH, IQCJ, IQGAP1, IQGAP3, IRAK1, IRAK1BP1, IRF2BP2, IRF8, IRX2, ISL2, ITGA10, ITGAM, ITGB1, ITGB3BP, ITGBL1, ITPKA, ITPKB, JAZF1, JUND, KANK4, KBTBD11, KBTBD2, KCNC4, KCND3, KCNH2, KCNIP1, KCNJ1, KCNK12, KCNK16, KCNK17, KCNK9, KCNMB2, KCNMB3, KCNQ4, KCNS2, KCTD10, KCTD17, KCTD20, KCTD5, KERA, KHDRBS2, KIAA0319L, KIAA0586, KIAA1191, KIAA1549, KIAA2013, KIF14, KIF20A, KIF23, KIF24, KIF2A, KIF6, KIFC2, KIRREL1, KIRREL3, KLF10, KLF14, KLHL31, KNSTRN, KRT72, KRT8, KY, L3MBTL1, LACC1, LALBA, LAMA2, LAMA4, LAMB1, LAMB4, LAMC1, LARP4, LBX2, LCT, LDAH, LFNG, LGI2, LGTN, LHB, LHCGR, LHX9, LIN7A, LIN9, LIPH, LIPI, LLGL2, LMBR1L, LMLN, LMNA, LMNB1, LMNB2, LMNTD1, LMO1, LMTK2, LNPK, LPCAT1, LPCAT4, LPGAT1, LPIN1, LPP, LRCH1, LRCH4, LRFN2, LRP12, LRRC14, LRRC14B, LRRC17, LRRC18, LRRC24, LRRC3, LRRC40, LRRC42, LRRC69, LRRC73, LRWD1, LSM14B, LSMEM1, LXN, LY6E, LY6G6D, LYG2, LYZL2, LZTS2, MAD1L1, MAGI2, MAML3, MAN1B1, MAP1LC3A, MAP2, MAP3K10, MAP3K11, MAP4, MAP4K4, MAPK4, MAS1L, MBNL1, MBOAT7, MC3R, MCAM, MCCC1, MCF2L2, MCHR2, MCM10, MCOLN3, MCRIP1, MCRS1, MCUR1, ME3, MEA1, MED25, MED8, MEF2C, MEPCE, MET, METRNL, METTL21C, METTL24, MEX3D, MFAP2, MFN2, MFSD12, MFSD2B, MGAT4B, MGLL, MIPOL1, MITD1, MIX23, MKRN1, MLIP, MLN, MLNR, MLXIPL, MMP19, MMP23B, MOB3C, MOSPD3, MPHOSPH10, MPO, MPRIP, MPZL1, MR1, MRE11, MRGBP, MRM2, MROH2B, MRPL1, MRPL13, MRPL14, MRPL21, MRPL24, MRPL3, MRPL35, MRPL37, MRPL47, MRPL53, MRPS10, MRPS22, MRPS27, MRPS30, MRPS5, MRPS9, MSTO1, MTCL1, MTCL2, MTERF3, MTFMT, MTFR2, MTG2, MTHFD2, MTMR9, MTRR, MTUS2, MYBL2, MYC, MYF6, MYH15, MYL9, MYO16, MYO18B, MYOT, MYT1, NAIP, NANP, NAT14, NCAM1, NCAPG, NCAPH, NCDN, NCLN, NCOA5, NDRG1, NDUFAF2, NDUFAF4, NDUFB2, NDUFB4, NECAB1, NECAB3, NECTIN4, NEIL3, NEK4, NEK5, NELFE, NEMP1, NEUROG1, NFASC, NFATC2, NFE2, NFE2L1, NFIA, NFYA, NGF, NIBAN1, NID1, NINL, NIPSNAP2, NKAIN4, NKAPD1, NKAPL, NLRP3, NMNAT1, NMNAT3, NOBOX, NOCT, NOL3, NOPCHAP1, NOTCH1, NOTO, NOXRED1, NPBWR1, NPBWR2, NPHS2, NPR2, NR1I3, NR2C2, NRBP2, NRM, NRSN2, NSMAF, NSUN5, NT5C3A, NTNG1, NTSR2, NUCB1, NUDCD2, NUDT1, NUDT16, NUDT17, NUDT3, NUP107, NUSAP1, NYAP1, OAF, OBI1, OBSCN, OC90, OCIAD1, ODAD3, ODF2, ODR4, OIP5, ONECUT1, OPA1, OPRK1, OPRL1, OR10AD1, OR10G4, OR10W1, OR11A1, OR11H4, OR11L1, OR1N2, OR2AK2, OR2C3, OR2F1, OR2H1, OR2H2, OR2K2, OR2L3, OR2M4, OR2T3, OR4F21, OR4Q3, OR51F2, OR51G1, OR51T1, OR52E4, OR52E6, OR52E8, OR52L1, OR52R1, OR56B4, OR5C1, OR5H15, OR5H6, OR5T2, OR6F1, OR6K3, OR8A1, OR8D1, OR8D2, OR9A2, OSBPL11, OSBPL5, OSTN, OTOF, OTP, OTUD7B, OTULIN, P2RX3, P2RY1, P4HB, PACRGL, PACS1, PADI2, PAIP1, PAK2, PANX1, PAPOLB, PARD6B, PARVB, PATE2, PAX1, PCBP1, PCDHA11, PCDHA2, PCDHA8, PCDHB3, PCDHB6, PCDHB8, PCDHGA10, PCDHGA3, PCDHGA5, PCDHGA8, PCDHGB2, PCDHGB7, PCGF1, PCIF1, PCMTD2, PCOLCE2, PCP4L1, PDAP1, PDIA4, PDLIM3, PDRG1, PDS5B, PDXK, PDZD8, PEA15, PEX11B, PEX19, PGAP6, PGBD2, PGLYRP3, PGM1, PHACTR1, PHC2, PHF19, PHF20, PHLDA2, PHYKPL, PI15, PIAS3, PIEZO1, PIGS, PIK3CD, PIK3CG, PIWIL4, PKHD1, PKHD1L1, PKP3, PLA2G2A, PLAAT1, PLAG1, PLBD2, PLCH1, PLEKHA8, PLIN2, PLK2, PLOD2, PLPP1, PLSCR2, PLSCR4, PLXND1, PMP2, PMPCB, PODN, PODXL2, POFUT4, POGLUT2, POGLUT3, POGZ, POLH, POLQ, POLR1F, POLR3GL, POM121, PON3, POP1, POPDC1, POPDC2, POPDC3, POR, POTEC, POU6F2, PPARGC1B, PPDPF, PPDPFL, PPFIA4, PPHLN1, PPM1G, PPP1R12C, PPP1R3A, PRC1, PRCC, PRDM16, PRDM5, PRDM6, PRDM9, PREB, PRELID3B, PRIMPOL, PRKCSH, PRKCZ, PRKRIP1, PRL, PRLH, PROP1, PRPH2, PRR14, PRR7, PRRC2A, PRRX1, PRSS27, PRSS33, PRSS37, PRUNE1, PSMG3, PSRC1, PTCD1, PTGER1, PTGR1, PTPDC1, PTPN12, PTPN9, PTTG1, PYGO1, PYGO2, RAB5IF, RABEP2, RABL2A, RABL6, RAD18, RAD51AP1, RADIL, RAF1, RALY, RASA3, RASGRP4, RASL10B, RASSF7, RAX, RBBP8NL, RBIS, RBL1, RBM11, RBM12, RBM12B, RBM15, RBM24, RBM28, RBM34, RBM38, RBM39, RBP5, RBPJL, RC3H2, RCC1, RCC1L, RCE1, RDM1, RECQL4, RELN, REM2, REN, RER1, RESF1, REST, RETNLB, RETREG2, RFPL1, RGPD8, RGS16, RGS19, RGS20, RGS22, RHBDD2, RHPN1, RIMS2, RIOX2, RIPK1, RIPK2, RIPOR2, RIPPLY3, RLIG1, RMND1, RNASE2, RNASEH1, RNASEL, RNF10, RNF103, RNF114, RNF168, RNF17, RNF180, RNF181, RNF19A, RNF216, RNF217, RNF26, RNPEP, ROBO1, ROPN1B, ROPN1L, RP9, RPAP2, RPE65, RPL7L1, RPN1, RPP25, RPP40, RPRD1B, RPS6KB1, RPS6KC1, RRAGC, RREB1, RRP36, RTCA, RTEL1, RTF2, RTKN, RUBCNL, RUMY1, RUMY4, RUSC1, RXFP3, RXRG, RYR2, S100A11, S100B, S100PBP, S1PR1, SACK1B, SACK1D, SACS, SAMD9, SAMHD1, SASS6, SAXO6, SCAF1, SCAF4, SCAMP3, SCAMP4, SCARF2, SCG5, SCML4, SCRIB, SCRN1, SCUBE3, SCYL3, SDC3, SDCBP, SEC14L1, SEC22A, SELE, SELP, SEMA3E, SEMA4D, SEMA6C, SENP3, SERF1A, SERPINB6, SERPINB9, SERPINF1, SERTAD1, SERTAD2, SERTM1, SETDB1, SGCB, SGCG, SGIP1, SGO2, SH2B2, SH2D2A, SH2D6, SH3BP5L, SH3GLB1, SH3PXD2B, SI, SIK3, SIM1, SIM2, SIPA1, SIPA1L2, SIRPA, SIRT5, SKI, SKP2, SLA, SLC10A5, SLC12A5, SLC13A3, SLC13A4, SLC15A2, SLC16A1, SLC16A10, SLC17A7, SLC17A9, SLC19A1, SLC19A2, SLC22A16, SLC25A15, SLC26A4, SLC26A6, SLC26A7, SLC2A5, SLC2A7, SLC30A5, SLC33A2, SLC35A4, SLC37A3, SLC39A12, SLC41A3, SLC44A4, SLC4A10, SLC4A2, SLC4A5, SLC50A1, SLC52A2, SLC5A6, SLC67A2, SLC6A15, SLC71A1, SLC7A9, SLC9A2, SLC9A5, SLC9A8, SLC9C2, SLCO2A1, SLCO4A1, SLF1, SLITRK3, SLX9, SMC4, SMN1, SMTNL2, SMYD3, SMYD5, SNAPC2, SNAPC4, SNRNP27, SNRNP48, SNX10, SNX33, SNX8, SOAT1, SOCS1, SORBS2, SOX11, SP8, SPACA1, SPC24, SPC25, SPDEF, SPDYE1, SPDYE3, SPINK1, SPMIP2, SPOCD1, SPON2, SPTA1, SPZ1, SQLE, SRD5A3, SRF, SRGAP1, SRGAP2, SRRT, SRSF10, SRSF6, SSBP1, SSC4D, SSTR4, SSU72, ST3GAL3, ST3GAL4, ST3GAL6, ST6GALNAC3, ST6GALNAC4, ST7, ST8SIA6, STAC3, STAMBP, STAU1, STEAP4, STIL, STK31, STMN1, STOM, STOX2, STPG4, STRN, STRN4, STX1A, STXBP5, SUCO, SULT1A2, SUN5, SUPT20H, SYBU, SYCE1L, SYCP2L, SYNCRIP, SYPL2, SZRD1, TAAR5, TAC1, TACR2, TAF12, TAF1A, TAF1L, TAF8, TAGLN, TAL1, TANGO6, TARBP1, TAS2R1, TAS2R20, TAS2R3, TAS2R38, TAS2R41, TAS2R5, TBATA, TBC1D1, TBC1D20, TBC1D32, TBCD, TBCE, TBL2, TBX19, TBX2, TBXAS1, TCEANC2, TCF19, TCHP, TEAD4, TEC, TEKT4, TES, TEX30, TEX55, TFAP2D, TFB2M, TFG, TFR2, THAP3, TIAM2, TICAM2, TICRR, TIE1, TIMCC, TIMELESS, TIPIN, TJAP1, TLL1, TLR5, TLR8, TLR9, TLX2, TM4SF4, TM7SF3, TMEM108, TMEM131, TMEM177, TMEM184A, TMEM196, TMEM202, TMEM209, TMEM67, TMEM69, TMEM79, TMEM81, TMEM86B, TMEM9, TMPO, TMTC2, TMUB1, TNFAIP1, TNFAIP3, TNFRSF12A, TNFSF13B, TNIK, TNK2, TNNC2, TNNT3, TNP1, TOE1, TOMM22, TOMM5, TOMM6, TONSL, TOP1MT, TOR1AIP1, TOR1AIP2, TOX4, TP53I13, TPD52L2, TPM2, TPPP, TPRKB, TPX2, TRA2B, TRAIP, TRAPPC14, TRHR, TRIM11, TRIM42, TRIM46, TRIM58, TRIM60, TROAP, TRPC4AP, TRPM5, TSACC, TSC1, TSC22D2, TSLIG2, TSPYL6, TSSC4, TTBK1, TTC27, TTC31, TTC4, TTF1, TTLL2, TTPA, TUB, TUFT1, TULP2, TWIST1, TXLNA, TXLNB, TXNDC12, TXNRD3, TYW2, UBALD2, UBE2Q1, UBE2V1, UBE3D, UBE4A, UBL4B, UBN2, UCN, ULBP2, ULK4, UMODL1, UNC5C, UPK1A, UPK2, UQCC2, UQCC6, URGCP, USF2, USH2A, USP13, USP2, USP22, USP42, USP43, USP45, USP48, USP49, UST, VAMP3, VASH2, VAX1, VAX2, VGLL2, VHL, VIRMA, VKORC1, VKORC1L1, VNN1, VPS25, VPS35L, VSX1, VSX2, VTN, VWDE, VXN, WDFY2, WDFY4, WDR53, WDR73, WDR75, WDR76, WDR77, WFDC8, WNT2B, WWTR1, XKR4, XRCC5, XXYLT1, YAE1, YBX1, YEATS2, YIPF2, YTHDC1, YTHDF1, ZAR1L, ZBBX, ZBED8, ZBTB39, ZBTB49, ZC3H14, ZC3H3, ZC3H8, ZC3HAV1, ZC3HAV1L, ZC3HC1, ZDHHC12, ZDHHC2, ZDHHC23, ZFC3H1, ZFP69, ZFP91, ZFPM2, ZGPAT, ZHX3, ZIC4, ZKSCAN1, ZKSCAN5, ZMYM1, ZMYM2, ZMYM5, ZNF117, ZNF133, ZNF138, ZNF16, ZNF160, ZNF239, ZNF280D, ZNF282, ZNF3, ZNF318, ZNF326, ZNF335, ZNF337, ZNF341, ZNF347, ZNF394, ZNF423, ZNF433, ZNF444, ZNF512B, ZNF513, ZNF579, ZNF592, ZNF598, ZNF622, ZNF623, ZNF679, ZNF680, ZNF695, ZNF697, ZNF703, ZNF704, ZNF705D, ZNF707, ZNF716, ZNF738, ZNF777, ZPBP, ZSCAN12, ZWILCH
